Paper: PMC12494293
Source: Rummagene, which extracts columns of genes from supplementary tables. Genes are given as human symbols even where the study used another organism, and not in the table's order.

Column: pbio.3003364.s012.xlsx-GLU-siGAPDH_vs_GLU-siCTRL_down-GeneID
Genes (128): PDZD7 FGFBP3 COL9A2 PERP CORO2B LHFPL1 LSMEM2 IFITM10 LY96 SP9 TEAD3 FAM171A2 GBX2 ANO7 OTUD1 ATP1B2 NDUFC2 SPOCK3 PNCK PIGT SDC4 TMED7 XIRP2 PGGHG VSTM2B PCDHA2 DLX2 NYAP1 PCMT1 PET117 OLIG2 PSMA1 LAPTM4B NOVA2 ZFPM1 KLF5 ADAT3 TBC1D19 TIGD5 TAPBP HLA-DMB ZYX SHANK1 UCP2 RND1 H1-4 NXPH4 HES7 EVI2A CDK5R2 VANGL2 CD40 DTX1 NXN PNPLA2 SHISA2 NRBP2 AQP3 HSPA6 KRT14 SYN1 ZNF628 TMEM201 KCNF1 CBARP NECTIN2 KLF2 TMEM86A PLAC1 CCDC87 CEBPD APOO CDIP1 EGR4 TAMALIN EIF5AL1 PORCN PPIC MYRF CST3 GLMP MYADM SNX22 CD81 TGFB1 ZNF319 PER1 SCAMP2 SARDH ANKRD13B HSPE1 SLC2A10 COL16A1 GRINA KLF16 ZNF467 KIF12 ZNF703 CEBPB CLN6 TPBGL MNX1 SDC1 PLEKHA2 H1-10 RTN4RL2 FOXRED2 TBC1D10B CTSZ RAC2 NKAIN1 NFIX SULT1C2 ZNF579 SDHD ALS2CL EID1 CXCL16 CYB5R3 TMEM52 MSI1 GPRASP1 KCTD11 ATN1 PIDD1 CD74 IL2RB AURKC

Column: pbio.3003364.s012.xlsx-GLU-siGAPDH_vs_GLU-siCTRL_down-GeneName
Genes (130): UCP2 H1-10 PNPLA2 VANGL2 CST3 CYB5R3 ANO7 PIDD1 KLF5 IL2RB PDZD7 IFITM10 COL9A2 PPIC MARCKS RAC2 CTSZ APOO GBX2 KRT14 HSPE1 SYN1 NFIX CCDC87 TMEM52 TIGD5 PLEKHA2 LHFPL1 NRBP2 CXCL16 NKAIN1 H1-4 HSPA6 SHANK1 ATN1 ADAT3 GLMP SNX22 ANKRD13B KLF16 PCMT1 HLA-DMB CORO2B CLN6 EID1 ZNF467 TMEM86A CDK5R2 SDC4 FOXRED2 ZFPM1 SP9 ZNF703 RND1 DLX2 CEBPD PCDHA2 ZNF628 TPBGL NXN CDIP1 CBARP TAMALIN NOVA2 TMED7 TGFB1 NXPH4 ZYX PORCN LAPTM4B XIRP2 NDUFC2 SHISA2 SARDH AURKC MYADM TEAD3 CEBPB ZNF579 ZNF319 TBC1D10B SLC2A10 OLIG2 FGFBP3 NYAP1 PERP GPRASP1 TBC1D19 TMEM201 CD40 ATP1B2 SDC1 KCTD11 EIF5AL1 HES7 ALS2CL SCAMP2 OTUD1 NECTIN2 COL16A1 SDHD PIGT LY96 RTN4RL2 SPOCK3 SULT1C2 CD74 KLF2 KIF12 VSTM2B PET117 MNX1 MYRF EVI2A PGGHG PSMA1 TAPBP MSI1 EGR4 GRINA KCNF1 PER1 LSMEM2 PNCK AQP3 DTX1 FAM171A2 F8A1 PLAC1 CD81

Column: pbio.3003364.s012.xlsx-GLU-siGAPDH_vs_GLU-siCTRL_up-GeneID
Genes (255): CHD9 SETX AKAP9 PCDHB14 EIF3A SVEP1 TEP1 DST USP34 ADAMTS20 ANKHD1 CEP152 BRD10 TNNC1 FBN2 TTC3 MYH15 ZNF850 ALMS1 KNL1 SLTM ARK2C UBR1 TRANK1 KNTC1 C11orf71 DYNC2H1 HEATR5B SNRNP200 AMY2B ZNF600 FOCAD DHX9 ATM THADA CEP192 AHCTF1 HECTD4 PRRC2C ARHGAP20 FAT1 CCDC18 SETD2 ZNF814 CEP295 FN1 APC TPR RBM12B MZT1 GON4L UBR2 RNPC3 ARHGEF28 ITPRID2 MED23 MACF1 PEAK1 ANK3 PCNT CREBL2 ERC1 SYNE1 LRRC37A3 KIF21A THBS1 AQR KIF5A CRYBG3 NIN SLC1A3 SON ZNF585B TSSK6 VCAN ZNF570 LYST SCG2 HERC2 ITPR1 PCDHA13 MYO5A IL10 HIVEP1 ATP6V1E2 CHD2 NKTR HHIPL2 CD109 UTP20 AKAP6 PARP14 SPEN PTPRZ1 UGGT1 ASH1L CHD8 PRKDC JMJD1C NBEA BLTP1 RSRP1 CHD4 BIRC6 GPR75 RIF1 AIDA GEMIN5 ZNF462 GTF2IRD2B VPS13B ABCA13 ZC3H13 NBAS ZFC3H1 RTTN UBR5 SYNE2 BOD1L1 CEP350 MAP3K13 TP53BP1 JDP2 DUSP18 HMCN1 UTRN IGF2R ZNF106 THOC2 SVIP FREM1 AKAP13 TRIP12 GOLGB1 TRIP11 HIVEP2 CCNB1IP1 DISP3 VPS13D LAMB1 PDCD11 ZBTB34 MYH10 PRDM7 PMAIP1 LAMA1 POLQ ATF4 VPS13C BTAF1 PARP4 FREM2 EPG5 ZNF547 UBR4 ZNF407 USP24 PCNX2 MSH6 HEATR1 PCDHGA5 CKAP5 OTUD3 NCOR1 ABCC2 ZNF234 GIGYF2 PABPC1 CAPRIN2 HUWE1 DNAJC13 PIK3R4 BPTF HECTD1 RNF213 ZNFX1 NUP205 PCF11 LAMB2 DIDO1 ZNF556 HERC1 SPTAN1 BDP1 MKI67 RGPD2 REV3L TNC VIRMA TMEM182 KLHL2 DSP CLSPN MXI1 URB1 CLTC LRIG2 COL12A1 SIGIRR TRPM3 SELENOH ASCC3 MDN1 PCDHA3 BBIP1 PCLO FANCD2 CPLANE1 CFAP44 BRCA2 CENPF NSD1 GCNA FMN1 FRYL ITPR2 ZNF169 PLCE1 TRIM66 LTN1 NFKBIZ DMXL2 ERCC5 TRRAP ATR TTC39A AASS CHD7 DYNC1H1 ABCC5 BRCA1 GFOD1 CHD6 MPDZ DICER1 RANBP2 ZNF354B ZNF721 ATAD2 MYCBP2 CENPE ZNF235 GOLGA4 KDM5B MGA CPAP UBR3 PRPF8 KMT2A SMG1 WDFY3 MRTFB GSTT2 ZNF32 ZNF224

Column: pbio.3003364.s012.xlsx-GLU-siGAPDH_vs_GLU-siCTRL_up-GeneName
Genes (264): ADAMTS20 HECTD4 TRIP11 DICER1 NFKBIZ RIF1 BOD1L1 PCLO AQR KIF5A NKTR PCDHB14 ZNF600 AKAP6 ZC3H13 CCDC18 VIRMA KLHL2 PCDHA3 ZNF721 C11orf71 MT-CO3 SYNE2 CEP192 SMG1 TRRAP MXI1 UBR1 CRYBG3 ZNF235 ZNF814 EPG5 LRIG2 NBPF10 CEP152 GON4L NBPF12 PLCE1 PDCD11 POLQ APC HIVEP1 ZNFX1 GFOD1 NBPF9 HMCN1 CENPE PARP14 DST AMY2B SVIP AASS BRD10 TTC39A CEP350 KNL1 CLTC CPAP AHCTF1 GCNA LAMA1 PCDHA13 ZNF32 CD109 NCOR1 UTRN SON THOC2 BDP1 RNF213 RTTN PARP4 ASH1L CHD9 PRKDC UTP20 DMXL2 ZNF850 ZNF354B HEATR5B CAPRIN2 ALMS1 HIVEP2 CENPF JMJD1C ZNF585B FAT1 KDM5B TNC MAP3K13 HHIPL2 MED23 MGA RGPD2 HERC2 NUP205 ERCC5 BTAF1 MYH10 DNAJC13 FREM1 NSD1 SPEN ZFC3H1 REV3L CLSPN DIDO1 VCAN LYST KNTC1 MKI67 TP53BP1 ZBTB34 SELENOH NIN VPS13D SYNE1 CEP295 MDN1 SCG2 ZNF169 ZNF106 FN1 ARHGAP11B CHD6 UBR5 ABCC2 PMAIP1 GEMIN5 MYCBP2 PCNT OTUD3 IGF2R ANKHD1 DHX9 ITPR1 ZNF234 BBIP1 TEP1 USP34 SLC1A3 THADA JDP2 AKAP13 PEAK1 ABCC5 MYH15 UGGT1 UBR2 TMEM182 VPS13B HECTD1 GOLGA4 ANK3 ZNF570 PCF11 SLTM FANCD2 VPS13C MYO5A PABPC1 IL10 DISP3 ABCA13 MACF1 ARHGAP20 SVEP1 MRTFB LTN1 SIGIRR BLTP1 CHD8 CKAP5 TNNC1 GPR75 SETX DSP ITPR2 CHD4 HUWE1 GSTT2 MZT1 TRIP12 COL12A1 GTF2IRD2B RNPC3 LAMB2 CCNB1IP1 KMT2A TPTE ZNF407 ZNF556 TSSK6 ATR KIF21A ASCC3 LRRC37A3 BIRC6 RBM12B ZNF547 PIK3R4 ARK2C CPLANE1 TRIM66 GOLGB1 ITPRID2 FRYL NBAS ATAD2 UBR4 NBEA ATP6V1E2 TTC3 CHD7 RSRP1 URB1 NBPF14 CFAP44 PCNX2 FOCAD CREBL2 HERC1 PRRC2C FMN1 ZNF224 SETD2 LAMB1 DUSP18 FBN2 DYNC2H1 WDFY3 PRDM7 BRCA1 AKAP9 SPTAN1 ERC1 HEATR1 CHD2 RANBP2 UBR3 ARHGEF28 PCDHGA5 THBS1 TRANK1 PTPRZ1 BRCA2 GJA5 USP24 DYNC1H1 BPTF NBPF20 TRPM3 SNRNP200 MPDZ FREM2 PRPF8 EIF3A TPR ZNF462 AIDA ATM MSH6 ATF4 GIGYF2

Column: pbio.3003364.s012.xlsx-GLU-siHK2_vs_GLU-siCTRL_down-GeneID
Genes (46): RAC2 CLIC2 TPSG1 LDHD PDE11A SP9 KCNIP2 TGFB1I1 NAPB TMEM179 NKX2-8 SH2B2 CXCL8 ATP1B2 ZNF579 H1-4 TRIM63 PALM MAST1 SRRM3 CDHR1 SLC45A1 PRR12 JUP ATP6V1C2 ZNF628 HAND2 NYAP1 NEK3 PER1 DUSP13B LHFPL1 SERPINB5 ZNF865 GPR45 GBP1 MAGEC2 CCDC87 MSI1 ALS2CL GPM6A DENND3 HES7 OTUD1 RASIP1 ZNF296

Column: pbio.3003364.s012.xlsx-GLU-siHK2_vs_GLU-siCTRL_down-GeneName
Genes (47): ATP1B2 RASIP1 F8A1 LDHD SH2B2 CLIC2 KCNIP2 PDE11A PRR12 HES7 RAC2 CXCL8 PALM ACTL10 ALS2CL JUP NYAP1 ZNF579 CDHR1 DENND3 NKX2-8 PER1 MAGEC2 GPM6A ZNF296 TGFB1I1 NAPB TPSG1 TRIM63 MAST1 MSI1 HAND2 GPR45 ATP6V1C2 SRRM3 CCDC87 NEK3 SERPINB5 SP9 H1-4 GBP1 ZNF628 ZNF865 SLC45A1 TMEM179 LHFPL1 OTUD1

Column: pbio.3003364.s012.xlsx-GLU-siHK2_vs_GLU-siCTRL_up-GeneID
Genes (46): RSRP1 FCGR2A ZNF490 ZNF391 WSB1 FSD1L HOXC11 SLC25A36 GDPD3 TNRC6A GPR137C EXOG DNAI3 ELL2 MYO7A TRIM52 LRRC17 ANKRD33B ARHGAP20 NPTX1 NFKBIZ MMP24 TMEFF2 GGT1 CFAP44 ADGRG5 ZNF829 GPR75 SFN TMEM217 MINAR1 ZNF169 HSF2BP ZNF432 NR6A1 SEPTIN3 SCG2 SERPINA1 COL16A1 NKTR DRC8 SULF1 VWA7 OR1F1 LIPH RAB39A

Column: pbio.3003364.s012.xlsx-GLU-siHK2_vs_GLU-siCTRL_up-GeneName
Genes (48): DRC8 FCGR2A SCG2 OR1F1 DNAI3 WSB1 MMP24 NBPF12 GPR75 GDPD3 NKTR MT-CO1 NFKBIZ RSRP1 HOXC11 TRIM52 COL16A1 ZNF432 ZNF391 SLC25A36 ARHGAP20 RAB39A TMEM217 CFAP44 ZNF169 HSF2BP EXOG MINAR1 SFN NPTX1 SULF1 TNRC6A LRRC17 VWA7 ZNF490 ELL2 NR6A1 MYO7A LIPH TMEFF2 NPEPL1 ANKRD33B GGT1 ZNF829 GPR137C ADGRG5 SERPINA1 FSD1L

Column: pbio.3003364.s012.xlsx-GLU-siPKM2_vs_GLU-siCTRL_down-GeneID
Genes (305): IGFN1 TMPRSS2 RPL19 ADCK5 NGDN KIF2C RRP12 PLAT ECM1 NDUFA9 TCIRG1 SLAMF9 PSMC2 PSMD4 ALS2CL HIRA TTC27 OLFML2B CLP1 CLIC2 CDK5RAP3 PROCR PALM OLFML3 RPL13A ADGRE5 SDHA KIF20A ACADL CKAP4 RPS12 HNRNPUL2 LDHB SUGCT UBC ACAT1 ACTA2 PUM3 IGFBP6 BLMH RPN1 FTL FTH1 SLC61A1 SQOR NR0B1 IGFBP2 IL13RA2 CHGB FARS2 EIF4A3 HLA-F ZC3HC1 IGBP1 HES7 ANGPTL4 PSMD1 SLC43A3 PCYOX1L DHRS3 DNAJC1 NTRK1 ZNF622 OXA1L AIFM1 SCN4B SLC8A2 GRN EEF1B2 DYRK4 NSDHL VASN PRR4 CFAP298 LGMN CCDC87 RPL10A NIT2 NAALAD2 CHADL LTA4H RRM1 YBX1 ABCA12 PTGDR2 TJP3 MAGED1 ARPC1B CALR CLYBL PWP2 WIPF3 CLEC11A NOB1 CTNNA1 PTGS1 YARS2 PRPF6 TFIP11 BLVRA EGR4 VIM EIF3F PDIA6 MCM3 HNRNPM RTN4IP1 SND1 CTSL ECD EIF3E CTNNBL1 APOL1 KPNA2 THG1L DNM3 VCP ATIC HTRA1 PRSS33 PBXIP1 AGMO SLC29A2 SAAL1 CWF19L1 HEXB PIGU PSMC5 COL9A1 RPL7A ERP44 COL5A3 PA2G4 PDIA5 HSPA4 PCDHB7 SCARB1 SARDH GAPDH RNF113A HLA-B DAP3 HACL1 CCT8 P3H1 SYN1 PIR HAUS8 TOP1MT NASP CRTAP VGF CLN3 TMEM240 CX3CL1 RCN3 C1R FH CD81 JUP TMEM221 IFITM10 PTPRCAP COPG2 RPL6 ADAMTS7 TMEM81 SAFB RPS4X PLPP1 KLHL26 LRRC49 ANXA2 FNTB HSPA8 FOLH1 PSMC1 TUT1 EIF3L RPS3 TUBA1A SLC27A1 HES2 ABCD2 CORO7 GATA3 MCM6 P4HB IMPDH2 ECH1 EMID1 CXCL9 PDGFRL TPT1 LDHD IMMT AKR1C3 ALG8 ATP6V1H EMC3 SMYD3 CCT4 PDHA1 APOBEC3B EIF2B3 EIF3H PRKCSH EIF4B CTSV C3AR1 HSD17B7 FEN1 EIF3M PSMD6 CPVL SLC26A11 PDIA3 EIF3D RPN2 MRPS9 SRPX HADHA XRCC1 LAMC3 RBM34 ATP5F1A HSP90AB1 F11R NCAPG ZBBX PCDHA1 EIF5B CCT5 NUP37 RARS1 CDC25C CCNB2 COL13A1 IK SLC27A2 PINX1 TPRN SUGP1 KARS1 RPL14 DUSP13B SERPINH1 RPSA RTCB TALDO1 OS9 RPL3 EEF1A1 DOLK PRELP RPS8 CXCR2 RPS6 EEF2 PRCP RPL4 PSMA5 GSN P4HA2 ELMO3 PPARG ALDH7A1 KREMEN2 RPL5 DTNBP1 SERPINA5 LAS1L FTSJ3 CD36 PLAC1 GUSB PCOLCE IFIT1 RTP4 FUCA1 NANS PSMA1 SLC75A1 GLB1L3 NDUFAF1 SAMM50 RPL7 C8orf76 ADCK1 SF3A3 CCT7 PMPCB HNRNPA1 ARHGEF16 DEAF1 SLC43A2 NOP53 PAF1 ATP1B2 SIL1 MDH1 RACK1 NOMO1 SOX7 DHRS7

Column: pbio.3003364.s012.xlsx-GLU-siPKM2_vs_GLU-siCTRL_down-GeneName
Genes (305): CD81 RPL14 FTL C3AR1 BLVRA SQOR MCM3 SF3A3 SLC26A11 PSMA5 SUGCT CPVL PINX1 EEF1A1 PUM3 IMPDH2 HES2 CTNNA1 LTA4H KPNA2 PPARG ALG8 PRPF6 PAF1 NOMO1 PRSS33 HACL1 COPG2 RPSA2 DAP3 CLYBL YBX1 MRPS9 SCN4B ALS2CL SLC61A1 PSMC1 PTGDR2 RPL4 TOP1MT LRRC49 CDC25C P3H1 TALDO1 DEAF1 EIF3D RPL3 ACADL SLC8A2 PDIA5 CXCR2 DNAJC1 CLP1 LAS1L PTPRCAP IGBP1 KARS1 SAFB COL9A1 EIF5B RPS4X AATF EIF3H NUP37 SOX7 PDGFRL PDIA3 SLC27A1 CCT8 ADAMTS7 RPN2 EIF3M MAGED1 TPRN ANXA2 ABCD2 ACAT1 PMPCB APOL1 PRELP HLA-F VASN SCARB1 RPSA BLMH PROCR RPL7A COL13A1 RPL7 PIR PCDHB7 RPL6 EMID1 TPT1 KREMEN2 ATP1B2 HEXB HSP90AB1 C8orf76 KLHL26 SLC75A1 DTNBP1 TUT1 EIF3F CLEC11A TTC27 F11R PLAT RARS1 ELMO3 OS9 SRPX ARHGEF16 ERP44 SIL1 IFITM10 ADCK5 HAUS8 RBM34 FARS2 GATA3 PSMD6 SLC43A3 MCM6 SYN1 NASP NR0B1 COL5A3 PSMC2 ECM1 LDHB HES7 ATIC CCT7 HSPA8 RNF113A HIRA TMEM240 RTP4 OLFML3 PCYOX1L NOP53 RTN4IP1 EGR4 CLN3 SUGP1 CCT4 EIF4A3 DOLK PRKCSH CRTAP IMMT TFIP11 FNTB CTSL EIF3L NDUFAF1 FOLH1 TMEM221 PLPP1 ATP6V1H LGMN RPL5 VIM CD36 RPS6 GUSB NAALAD2 EIF2B3 HADHA TUBA1A CTNNBL1 SDHA CKAP4 SLC43A2 HTRA1 NOB1 ATP5F1A CLIC2 CCDC87 VGF PA2G4 ZNF622 GAPDH RTCB SERPINH1 TMPRSS2 ECH1 APOBEC3B OXA1L OLFML2B NDUFA9 FTH1 SAMM50 ARPC1B CALR TCIRG1 PSMA1 ABCA12 PDIA6 GSN ECD EEF1B2 ZC3HC1 SLC29A2 DNM3 PRR4 DHRS3 ACTA2 UBC HNRNPUL2 CHGB RPS12 KIF20A P4HA2 THG1L SND1 NIT2 IGFN1 ZBBX IL13RA2 VCP MDH1 CXCL9 RPS8 PCDHA1 IGFBP2 JUP CWF19L1 NANS HSPA4 GLB1L3 PRCP IFIT1 PDHA1 AKR1C3 FTSJ3 RPN1 PSMD4 SAAL1 CCNB2 CDK5RAP3 EEF2 CFAP298 PSMD1 SMYD3 CTSV DYRK4 PTGS1 PLAC1 TMEM81 NTRK1 P4HB HNRNPM DHRS7 IK LDHD WIPF3 PSMC5 EIF4B FUCA1 SLC27A2 PCOLCE RRM1 AIFM1 PBXIP1 PWP2 AGMO CORO7 EIF3E FEN1 YARS2 TJP3 RACK1 RPL19 ALDH7A1 SARDH PIGU IGFBP6 LAMC3 SERPINA5 EMC3 HNRNPA1 RCN3 HLA-B ANGPTL4 FH NCAPG PALM C1R RPL10A SLAMF9 ADCK1 CHADL KIF2C NGDN XRCC1 GRN CX3CL1 HSD17B7 RRP12 RPS3 RPL13A NSDHL CCT5

Column: pbio.3003364.s012.xlsx-GLU-siPKM2_vs_GLU-siCTRL_up-GeneID
Genes (522): SLC25A37 PLEKHA8 TCEAL8 WSB1 FOXN3 SERF1B NEK4 GET4 RNF11 CDKL5 TLCD4 PRELID3B NAA60 SETD7 CENPP LBH MDFIC SYDE2 SYNE2 PLEKHF2 PIP4P2 ZBED6 NEK7 ARHGAP21 RNF41 FRS2 PSD4 EIF4G2 NEU3 UFM1 LGALSL ZNF599 TCEAL9 RRAGB WDR31 CYB5R4 SLC2A13 RELL1 IKZF2 YPEL4 NREP TPD52 COA7 RYBP BLOC1S6 ZC3H12A TEX22 COMMD10 PYGO1 PABIR3 TMEM182 AP1S3 BEND4 LYRM7 CGGBP1 DMRTA1 SERTAD2 CTSE RBM18 SNAP23 PDXP RHOJ WASF3 MRPL38 USP49 ZNF639 HMGN4 ZNF365 RWDD4 TMEM267 ZNF785 CLOCK EIF5A2 LCOR RYR3 TAF4B FOXR2 RALGPS1 SPIN1 DUSP18 C11orf58 SETX TAFA2 PLEKHA3 MTPN KATNBL1 CACUL1 PRKAR2B GMCL1 SGMS2 YAF2 FAM107B KSR2 UBE2W WNT2B PGBD4 AIDA NFAT5 DNAJC24 MYSM1 HS3ST3B1 CREBZF YIPF6 GNPNAT1 STX11 ZNF621 SCML1 OGFOD2 ZNF23 C6orf62 DYNLT2 CECR2 USP6NL NXT2 ZNRF2 DUSP19 MOSMO HMGXB4 AGO4 TIMM9 MACIR FAM13B KMT2C PABIR2 RNF138 PAQR3 GFOD1 USF3 ZDHHC21 YPEL3 ITPRID2 ETFRF1 BBIP1 R3HDM1 WWP1 CPLANE2 NAB1 ANKRD49 RFXAP TRIM52 LIN52 IKZF4 LYST ZNF273 RC3H2 MMD ZNF221 PAIP2B MRPL42 RNF125 FGF2 PCNP RCAN3 PDZD8 MINAR1 SLC25A16 ZMAT3 BET1 TRIM58 TMED8 SPRY2 TOGARAM1 MEGF9 CYB5B ZNF320 TET2 SNX24 MED12L MAP1LC3C CCNYL1 GMFB ZNF708 EIF1B HINT3 NBPF3 CCDC144A C1orf52 ELL2 ARPP19 CMTM6 YOD1 CYCS FTCDNL1 ZNF169 SYNJ2BP DOK6 PTP4A1 GOLPH3 VAMP4 UBE2E1 TRUB1 ANKRD36 OTUD6B CSGALNACT2 SAV1 GPR75 CPEB2 PLAGL1 DZIP1 TMEM65 GASK1B MFAP3L H4C16 FAM120AOS ZNF597 RAB33B TSSK6 DR1 SRXN1 RFK PDE8A C6orf141 ZNF248 FAM149A EEIG2 FBXW7 TRMT9B ZCCHC10 ESRRB USP12 B3GNT5 KMT2E UBL3 SCOC RAP2C ARMC10 NCR3LG1 YPEL2 UHMK1 CNOT6 G0S2 RIMOC1 GAS6 ATF2 C5orf24 KITLG RORC RASSF3 PDE8B FAM76B TNRC6A UBAP1L GABARAPL1 NXPE3 PPP1R12B CAV2 ELK4 PTPN4 FAM149B1 EPM2AIP1 ATXN7L3B MBD5 STX2 PURG SMIM15 COMMD8 LYPLA1 BMPR2 STYX ANKRD40 MBTD1 C6orf120 PRR3 KLHL3 H2AC11 SERPINA3 FSD1L SLC30A9 DRP2 CEL EFCAB14 PURB ZBED3 SMIM30 C7orf57 ZNF224 PMAIP1 OGFRL1 CNOT7 S100Z DMC1 ONECUT2 PHACTR2 ZC3HAV1L ZNF699 SPOPL CARNMT1 CILK1 RAB11FIP2 PCMTD2 ACYP1 KCTD6 GSKIP GATM ATP6V0C NFKBIZ CDNF TMEM170B DTWD2 SUB1 SLC25A36 DENR C3orf18 UBP1 GOLGA8A SATB1 UBE2K NDUFA5 RPP14 EML6 ABCA1 PTAR1 HIPK3 KCTD12 PACRGL FAM217B CASD1 FAM241A SPIN3 BCL2L11 ARHGEF12 PRKAG2 VASH2 CARF VHL RPRD1A PCGF3 SNRNP27 ADAT1 FAM133B C4orf46 WDR72 PDIK1L TSHZ1 GNG12 KRCC1 ZNF468 KCNK2 RAB3IP KLHL5 UBE2V2 RAP1A RAB39A PRKX ANKRD33B HMGA2 CCNG2 RBBP9 ATG12 BSCL2 CHIC1 SOCS5 ZBTB44 CDC42SE1 LAMTOR3 TRIM44 RAB31 GABBR1 PPP1R3E CFL2 SMIM13 PPP1R11 ZNF664 INPP5J NRAS SH3BGRL NLK ATXN7 ANKRD13C TMEM263 AP1AR MINDY2 ZNF189 CPEB4 TXNDC5 PLEKHA1 CRHBP PTMA TIMM10B STX17 CIPC DYNLT3 SOWAHC UBTD2 CCL28 RAB5B AKIRIN1 TRAK2 GVQW3 SOCS4 BRD10 CBFB SLX4IP DYRK2 STPG4 DLG2 SHOX2 HDGFL3 STX16 TMCC1 DCAF16 FBXO45 EPB41L4A WDR5B GNG2 CCNL2 MEX3C RAP2A SLC4A7 FOXO6 REL PCGF5 CENPK PELI1 C2orf69 SH3BGRL2 TRIM69 GK5 XRCC2 BLOC1S5 SCHIP1 HIPK2 CDC42SE2 PHF7 UBXN2A ANKRD42 PPTC7 STX1B ACER2 CEBPG KANSL1L ACBD7 HOMER1 ELOC ZNF107 MZT1 B3GALT1 EMX2 C1D NUDT4 KLF9 ZNF391 MED21 RNF217 ENTPD5 UBE2D1 ZNF322 POMK SPRED1 BDP1 ZBTB37 EIF4EBP2 HPCAL4 SH3YL1 KIAA1143 ZNF596 UBE2Q2 KRAS TMEM123 CCDC126 ZNF860 GULP1 HIVEP2 MED13L ZNF614 TMEM217 KCTD7 ATP6V1G1 RGS17 SPTSSA HIGD1A OR1F1 CRIPT PHOSPHO1 POLR2M GPR135 ESRP1 SMIM14 RNF182 ATP6V1E2 ZNF417 CFAP418 HDIP1 ARL5A CMTM1 P2RY1 ZNF611 ZNF81 SNX10 CNTF TRIQK HOXA13 TMEM64 PNRC2 NKTR CCNJ HYCC2 IKZF5 UMAD1 PABIR1 PKIA MTX3 EMB TAB3 TEAD1 CA5B SP4 DESI2 TMEM100 FGF1 CHRAC1 ZNF587 SPRED3 TWSG1 CDH8 CYSRT1 FAM228B FAM171B UBN2 CAPN3 AP4S1 WWC2

Column: pbio.3003364.s012.xlsx-GLU-siPKM2_vs_GLU-siCTRL_up-GeneName
Genes (530): GFOD1 CMTM6 TRMT9B ABCA1 FAM107B WDR72 ATXN7 USP12 YPEL4 CCNJ PDZD8 KCTD6 EEIG2 MRPL38 CA5B SH3BGRL2 ONECUT2 ZNF107 CDH8 CCNYL1 TMEM170B ACBD7 C11orf58 AIDA BMPR2 NEK7 EMB GPR75 FBXO45 TAFA2 FOXN3 CNTF ADAT1 GPR135 UFM1 PABIR1 MED21 UBE2K RNF125 SPIN3 GMCL1 SOCS5 CTSE CEL HIVEP2 IKZF2 TAB3 TRUB1 CILK1 MEGF9 ARHGEF12 KLF9 SCOC GET4 ZNF785 MRPL42 NXPE3 HDIP1 UBTD2 MTPN EML6 TCEAL9 HYCC2 MYSM1 TPD52 SNRNP27 MOSMO SPRED3 ZNF708 HMGN4 WDR31 TEX22 KCTD12 RNF11 CYSRT1 GOLPH3 HS3ST3B1 ARL5A PTP4A1 USP6NL MINDY2 UBP1 AP1AR CDC42SE1 FGF2 ZCCHC3 WWC2 CECR2 OR1F1 SLC4A7 MED13L WASF3 PLEKHF2 TMEM100 PLEKHA1 RORC LTB4R2 ZDHHC21 TAF4B NXT2 CHRAC1 PDIK1L ZNF81 PHACTR2 RPRD1A ELL2 ARHGAP21 DCAF16 ZBTB44 KSR2 KMT2C SOWAHC ESRRB DYRK2 STX2 TMED8 SLC25A16 CBFB PNRC2 H4C16 SP4 CARF DYNLT3 HMGA2 CAPN3 ZNRF2 BLOC1S6 ZNF699 UBE2Q2 ANKRD42 TLCD4 NFKBIZ PELI1 HIPK2 ZBED3 ZNF860 LIN52 YIPF6 RNF41 UBE2D1 KANSL1L MMD NREP RELL1 TMEM263 GMFB RC3H2 SPRED1 OTUD6B ZNF599 DTWD2 CCDC144A STPG4 PPP1R3E LAMTOR3 HINT3 SRXN1 G0S2 MINAR1 FAM13B RYR3 MBD5 ATF2 STX1B SETD7 PDE8B MACIR USF3 HPCAL4 DENR PGBD4 SCHIP1 EPB41L4A PABIR3 SPIN1 DRP2 TXNDC5 FAM228B SGMS2 CRYBG3 RAB5B HIPK3 PRKAG2 RNF182 KRAS PPTC7 TRAK2 CNOT6 FRS2 SLC30A9 STX11 ZNF320 ZMAT3 CIPC AP4S1 FOXR2 ELOC UBAP1L DNAJC24 STX16 RAP2A SLC35E2B ZBTB37 GK5 NAB1 CENPK KCNK2 VASH2 CRIPT GABARAPL1 CMTM1 PAQR3 KIAA1143 ZNF23 TRIM69 NEU3 RFK AP1S3 C6orf62 CPEB2 RAB31 YPEL2 FBXW7 DUSP19 ZNF391 SYNE2 KATNBL1 PCGF3 ARMC10 ZNF224 PRKAR2B KLHL3 CCL28 CDNF ZNF611 TSSK6 SLC25A36 PACRGL IKZF4 TMEM217 SOCS4 TRIM58 ZNF365 PDXP PHF7 ACYP1 LCOR MFAP3L CASD1 FAM171B CGGBP1 FAM217B SLX4IP SNX10 PHOSPHO1 BSCL2 TMCC1 FAM76B RNF138 NFAT5 RFXAP TRIM52 SHOX2 CARNMT1 ATXN7L3B NLK SPTSSA SAV1 GOLGA8A BLOC1S5 TNRC6A ZNF248 RIMOC1 CENPP NCR3LG1 LYST SERPINA3 SH3YL1 AGO4 HIGD1A STX17 KLHL5 FAM120AOS PURG NOX5 GATM COA7 ZC3HAV1L CFAP418 SH3BGRL MAP1LC3C ZBED6 PTPN4 LYPLA1 C6orf141 GNPNAT1 PURB EMX2 ACER2 ZNF587 TRIM44 ZC3H12A MED12L KRCC1 HDGFL3 PTAR1 SMIM13 BET1 ZNF468 RWDD4 SPOPL C6orf120 CAV2 RAB11FIP2 UBE2E1 H2AC11 RRAGB SUB1 FGF1 XRCC2 GNG12 R3HDM1 WNT2B DLG2 PTMA P2RY1 TCEAL8 PRELID3B RCAN3 C2orf69 SNAP23 RAP2C YPEL3 DOK6 H2BC17 SLC25A37 DYNLT2 EIF1B YOD1 NBPF3 EFCAB14 UBXN2A LBH EIF4G2 FSD1L MTX3 FTCDNL1 DMRTA1 ZNF189 KMT2E PLAGL1 OGFOD2 CPEB4 PRR3 CEBPG PCGF5 SERTAD2 BDP1 EIF5A2 RAP1A GABBR1 ATP6V0C RYBP NBPF15 NKTR PIP4P2 TOGARAM1 NRAS ZNF597 CCNG2 MBTD1 PRKX PDE8A ZNF596 C5orf24 POMK CLOCK PCMTD2 ZNF169 WDR5B SMIM14 CYB5B CYCS ANKRD40 SCML1 TMEM123 ZNF614 CHIC1 CYB5R4 ITPRID2 ZCCHC10 CACUL1 ESRP1 YAF2 FAM149B1 KCTD7 ZNF639 ENTPD5 TIMM9 PMAIP1 TWSG1 EPM2AIP1 SLC2A13 UBE2W C1D USP49 CDKL5 NUDT4 C1orf52 ZNF595 STYX SPRY2 CCDC126 SMIM30 ZNF322 CPLANE2 PSD4 RAB39A TMEM64 SATB1 RPP14 RASSF3 COMMD10 DR1 ETFRF1 BCL2L11 ATG12 PYGO1 RAB3IP REL LGALSL RNF217 GAS6 COMMD8 C4orf46 SYDE2 MDFIC HOXA13 FAM241A UBE2V2 WSB1 ELK4 DESI2 ZNF417 NAA60 CREBZF ATP6V1E2 UMAD1 KITLG PABIR2 OGFRL1 WWP1 TMEM65 C3orf18 HMGXB4 INPP5J DUSP18 SERF1B TMEM182 GSKIP BRD10 CSGALNACT2 VAMP4 TSHZ1 MZT1 ZNF280B FAM149A CFL2 ARPP19 C7orf57 SETX B3GALT1 POLR2M SYNJ2BP ZNF221 GNG2 PLEKHA8 IKZF5 FOXO6 ATP6V1G1 CDC42SE2 ZNF273 ZNF664 VHL TIMM10B RGS17 HOMER1 PPP1R11 ZNF621 CRHBP SNX24 TEAD1 FAM133B BEND4 RHOJ RAB33B AKIRIN1 SMIM15 BBIP1 DZIP1 PCNP DMC1 ANKRD13C UBL3 TET2 PAIP2B ANKRD49 B3GNT5 PLEKHA3 NDUFA5 PPP1R12B RBBP9 GASK1B PKIA CCNL2 GULP1 UHMK1 ANKRD33B TMEM267 NEK4 EIF4EBP2 MEX3C S100Z RALGPS1 LYRM7 RBM18 ANKRD36 TRIQK CNOT7 UBN2

Column: pbio.3003364.s012.xlsx-GAL-siCTRL_vs_GLU-siCTRL_down-GeneID
Genes (97): BATF2 VAT1 LIMCH1 CACNA2D4 SCARA5 ZNF579 LMX1B VPS37D RASGRP1 LMTK1 FASN CHST6 PKN1 TLCD2 DDR1 CITED4 GOLGA4 CDK18 CHPF PIGT DISP2 HES7 SSR4 B3GNT7 C2CD2L NXPH4 CCDC102A CLIC4 RUSF1 SCD ORAI3 SLC9A7 PIGQ TMEM198 DTX1 FOXP4 SLC7A5 SNPH GALNS SNX33 CDK5R2 MYADM RAET1L SNX22 PTPRU S1PR2 ALS2CL ZNF524 FAXDC2 MMP10 SLC37A1 RABAC1 SERINC2 ANO8 GRID2 OSBP2 CYP51A1 ZDHHC24 SOD3 FAM117A BRWD3 TPBGL RAC2 NAALAD2 BCL9L LRRC49 ATP1A3 MARK4 IRF5 EMP3 SCAMP1 CARMIL3 PORCN MPZ KDELR1 CCDC87 TRIM8 UNC93B1 NYAP1 SLC22A17 ETV4 DLGAP4 FADS2 PTGDR2 GJB1 ATN1 FADS1 SLC45A1 TRIM62 ZBTB41 P2RX6 IGFBP6 MYRF CCDC149 EEF1A2 EVI5L PPARGC1A

Column: pbio.3003364.s012.xlsx-GAL-siCTRL_vs_GLU-siCTRL_down-GeneName
Genes (98): FAXDC2 SOD3 BCL9L ZNF524 ETV4 PTGDR2 CDK5R2 OSBP2 SCARA5 SLC37A1 TMEM198 IGFBP6 MARK4 DDR1 RAC2 IRF5 DLGAP4 SNX22 GJB1 CARMIL3 SSR4 KDELR1 PTPRU SLC45A1 MPZ CCDC87 CCDC149 PKN1 SCAMP1 TPBGL P2RX6 TLCD2 NXPH4 CHST6 RUSF1 PIGQ TRIM62 LMX1B SCD VPS37D NYAP1 FADS1 RAET1L LIMCH1 SLC9A7 DTX1 ANO8 CHPF CITED4 SLC22A17 ATP1A3 DISP2 SERINC2 FAM117A NAALAD2 MYRF ZDHHC24 UNC93B1 EEF1A2 ZNF579 TRIM8 FOXP4 MMP10 PPARGC1A RABAC1 SNPH ZBTB41 GOLGA4 CDK18 SLC7A5 MYADM NATD1 EMP3 PORCN B3GNT7 ATN1 BATF2 CCDC102A FASN CYP51A1 RASGRP1 ORAI3 BRWD3 CLIC4 GALNS ALS2CL EVI5L PIGT GRID2 LRRC49 C2CD2L CACNA2D4 VAT1 LMTK1 FADS2 S1PR2 SNX33 HES7

Column: pbio.3003364.s012.xlsx-GAL-siCTRL_vs_GLU-siCTRL_up-GeneID
Genes (195): ZBTB26 NKTR VXN DMC1 RFLNB DYNC1I1 SMIM11 ACAD10 ZNF814 KATNAL2 SNRNP25 MKI67 ABCC5 ZBTB40 PRPF3 MST1 OTUD3 UQCR11 ZNF331 TNFAIP6 GFOD1 TIMM8A NUDT3 NEK10 PLEKHS1 SETMAR ZNF43 ZNF202 PAXIP1 OXCT2 UHRF2 NLRP1 THUMPD2 ELOA ZNF250 ESRP1 ITGAE ZNF169 POLR2K ARK2C RSRP1 RGMB CMC2 NRGN ZNF337 SRSF6 PTCD3 KCND1 TRA2A NOP56 SETD6 SRD5A1 CYSRT1 SELENOW DSEL CDCA7 ZNF75A BEND3 S1PR3 RUMY2 MROH6 CAPRIN2 FOXD4 LUC7L3 POLG2 CALML4 BAALC RASGRP3 C12orf76 TFDP1 NHLH1 RORC PSMA2 SLC25A37 AASS CEMIP ARL5A SIK1 ARGLU1 FERMT3 ANKHD1 TRIM52 ATRNL1 POLE DCUN1D2 FAM156B RNF207 FASTKD5 THBS1 GPR75 RBM5 RNF182 ORC1 CCDC80 ZNF211 SPATA33 TMSB15A C1orf52 CCNL1 RAPGEFL1 ACYP1 PPP1R3E DDX55 RAD52 TAF11 DKK1 SLC5A9 ZNF417 PCGF3 INTS6L C1S MCM4 DND1 TIMM8B ZNF669 ADAMTS16 NDUFAF7 CIAO2A PDPR DZIP1 SAT1 PRDM15 MAP3K13 MRNIP EXOG ZNFX1 NPTX1 SERPINB7 OVGP1 TTLL3 KHDC4 INSC ID3 EFHC1 JUN MYPN ZNF587 SRSF5 TICRR ZNF850 ZBTB5 E2F8 RBM6 ID1 ZNF551 TAFA2 NFKBIZ KIF24 AOC2 ZNF692 CXCL1 TUB VCPKMT ZFAND2A HMGN3 ZNF875 PLPP4 POLE2 ZNF121 MAT2A MATN2 WEE1 KCNK2 PANK4 LUC7L PIF1 PNN H3C12 TOMM5 AGAP6 FAM229A TENT5A TNFAIP3 FAN1 CCNL2 DDX24 ZNF354B GPR176 CDKN3 CHCHD7 CEP152 POLR1G STARD9 L3HYPDH ZNF530 GTF3C6 RBM4 CDC26 MSANTD2 ZNF519 NAV3 MGAM ZNF256 COL12A1 CLSPN

Column: pbio.3003364.s012.xlsx-GAL-siCTRL_vs_GLU-siCTRL_up-GeneName
Genes (204): CDKN3 PLEKHS1 PRDM15 ID1 HMGN3 ARHGAP11B RORC SLC25A37 ESRP1 MROH6 RBM4 DCUN1D2 RSRP1 PIF1 SRD5A1 RAD52 C12orf76 SERPINB7 RFLNB PPP1R3E NUDT3 DZIP1 FASTKD5 MRNIP CDC26 TMSB15A MSANTD2 SIK1 ABCC5 PANK4 TPTE CLSPN RNF182 SELENOW ZNF202 TAFA2 CALML4 PNN OXCT2 VCPKMT SAT1 OTUD3 SPATA33 CEP152 ZNF250 VXN ID3 ZNF850 SETMAR ARK2C PCGF3 ZNF256 ZNF814 TNFAIP6 ZNF43 NAV3 INTS6L EXOG FAM156B FAM229A TRIM52 PDPR KCND1 NFKBIZ PIGW AASS CDCA7 POLE2 ZBTB5 TOMM5 NBPF12 NRGN TUB AGAP6 ZFAND2A ZNF669 PLPP4 DDX55 TIMM8A TRA2A FOXD4 C1S ZNF587 EFHC1 RNF207 ZNF169 DKK1 ZBTB26 LUC7L ZNFX1 MATN2 BAALC E2F8 BEND3 INSC RUMY2 MKI67 POLR1G TNFAIP3 UQCR11 TENT5A POLR2K KCNK2 S1PR3 MGAM TICRR NDUFAF7 JUN ZNF530 MYPN TIMM8B DND1 PAXIP1 MAGEA2 CAPRIN2 PSMA2 MCM4 NEK10 SRSF6 CCNL1 RBM6 POLE DYNC1I1 H3C12 NOP56 CIAO2A SRSF5 ORC1 ARL5A ZNF519 PTCD3 COL12A1 KATNAL2 RBM5 LUC7L3 ZNF417 SETD6 ZNF121 ACYP1 ATRNL1 NBPF14 ZNF354B RGMB AOC2 FAN1 GPR176 ACAD10 SLC5A9 ZNF331 RAPGEFL1 ZNF75A CMC2 ZNF551 TXNIP CXCL1 MAP3K13 THUMPD2 GFOD1 POLG2 ITGAE L3HYPDH MAT2A ZBTB40 WEE1 NLRP1 ZNF211 CEMIP TAF11 DMC1 ZNF692 CHCHD7 SMIM11 TFDP1 NKTR C1orf52 ANKHD1 PRPF3 NHLH1 CCNL2 THBS1 NBPF10 NPTX1 KHDC4 MST1 CCDC80 OVGP1 RASGRP3 GPR75 DDX24 TTLL3 KIF24 ARGLU1 ADAMTS16 SNRNP25 NBPF20 DSEL GTF3C6 ZNF337 ELOA UHRF2 FERMT3 ZNF875 CYSRT1 STARD9

Column: pbio.3003364.s013.docx-0-Gene_Name; pbio.3003364.s024.xlsx-Fig_S3A-Gene_Name
Genes (83): MAP1B SPP1 FN1 IL1RN GSC CAMK2N1 MMP3 PTP4A1 STEAP1 FZD7 IGFBP4 PLEK2 FOXC2 CALD1 SNAI2 ITGB1 VIM EGFR TMEM132A TGFB3 DESI1 WNT5B GEMIN2 MSN STAT3 SNAI3 COL5A2 BMP7 MMP9 TMEFF1 GNG11 PTK2 SOX10 KRT7 KRT14 TCF3 DSC2 WNT5A MMP2 BMP2 JAG1 CAV2 TSPAN13 ITGA5 TGFB2 ZEB2 BMP1 SMAD2 SNAI1 MST1R KRT19 NODAL NOTCH1 ERBB3 AHNAK TWIST1 SPARC COL3A1 ITGAV VCAN F11R NUDT13 TGFB1 PDGFRB ZEB1 RAC1 COL1A2 ILK RGS2 AKT1 GSK3B WNT11 DSP TCF4 VPS13A SERPINE1 FGFBP1 TIMP1 OCLN CDH2 ESR1 CTNNB1 CDH1
